Paper: PMC7480115 (part 1 of 2)
Source: Rummagene, which extracts columns of genes from supplementary tables. Genes are given as human symbols even where the study used another organism, and not in the table's order.

Column: JCB_201908078_TableS2.xlsx-siALAL-1-Unnamed_0
Caption: < 0.05, while in TNF-treated cells, 1,766 genes were altered (Fig. S5 M and **Table S2**)  shows the effects of depletion of ALAL-1 and SART3 on gene expression in untreated and TNF-treated cells  Click here for additional data file
Genes (1739): AAK1 AAR2 AATF ABCC2 ABCC5 ABCD4 ABHD2 ABL1 ABLIM1 ABLIM3 ABR ABT1 ACAD8 ACADM ACO2 ACTG1 ACTN1 ACTR10 ACYP2 ADA ADAM10 ADAMTS10 ADAMTS9 ADGRA2 ADGRL1 ADM5 ADORA2B ADRA2C AFAP1 AGGF1 AGK AGO1 AGO2 AGPAT1 AGPAT5 AGR2 AHNAK AHNAK2 AHSA1 AIDA AIFM2 AIP AK4 AKAP11 AKAP12 AKAP8L AKR1B10 AKT2 AKT3 ALDH3A1 ALDH3A2 ALKBH2 ALKBH5 ALX1 AMER1 AMMECR1 AMOTL2 ANAPC16 ANG ANK3 ANKEF1 ANKFY1 ANKH ANKRA2 ANKRD16 ANKRD28 ANKS1A ANP32A ANTXR1 ANXA11 ANXA4 ANXA6 ANXA7 AP1B1 AP1S1 AP2B1 AP2M1 AP3S2 AP4M1 API5 APLP2 APOOL APPL2 AQP11 AREL1 ARF5 ARFGAP2 ARFGEF3 ARHGAP19 ARHGAP27 ARHGAP5 ARHGEF10 ARHGEF40 ARID5B ARL3 ARL4C ARL4D ARL6IP5 ARLN ARPC1A ARPC2 ARPC5 ARSJ ARV1 ARVCF ASAP1 ASB13 ASCC2 ASF1A ASH2L ASPH ASPM ATF3 ATG16L1 ATG3 ATP1A1 ATP23 ATP2A2 ATP2B1 ATP2B4 ATP2C1 ATP5F1C ATP5IF1 ATP5PB ATP5PO ATP6V1E1 ATP6V1G1 ATP6V1H ATPAF2 ATXN3 ATXN7L3 AUP1 AUTS2 AZI2 B3GALT5 B4GALT7 B9D2 BAAT BACE1 BAD BAK1 BANF1 BAX BAZ1B BBC3 BBS2 BBS4 BCAT2 BCL2L11 BCL2L13 BCL3 BCL7B BDH1 BEX4 BFAR BID BIN1 BIRC2 BIRC3 BLCAP BLM BLOC1S2 BLOC1S4 BLOC1S5 BLVRA BMAL2 BMERB1 BMP6 BMPER BMPR2 BNIP1 BOLA1 BOLA3 BORA BPGM BPNT2 BRD3 BRD3OS BRIX1 BRMS1L BROX BRPF3 BSG BTG1 BTG2 BTG3 BTN3A2 BUB3 BUD31 C12orf43 C17orf75 C1D C1orf35 C1orf50 C1orf52 C3orf38 C5orf15 C5orf22 C6orf120 CACNB3 CACNG8 CAMK2N2 CAMKK1 CAMKK2 CANX CAPN15 CAPN2 CASP3 CASP6 CASP7 CAT CAVIN1 CBR3 CBX5 CBY1 CCDC12 CCDC124 CCDC34 CCDC47 CCDC51 CCDC59 CCDC61 CCDC85C CCDC88A CCDC90B CCL2 CCN1 CCN5 CCNB1 CCNC CCNDBP1 CCNE1 CCNF CCNG1 CCNH CCNJ CCNQ CCNY CCT3 CCT4 CCT5 CCT7 CD59 CDC123 CDC25A CDC42BPA CDC42BPB CDC73 CDCP1 CDH2 CDK16 CDK20 CDK5RAP1 CDK8 CDKN1A CDR2L CDS2 CEACAM1 CEBPD CENPB CENPH CENPI CENPU CENPV CEP55 CEP89 CFAP300 CFAP36 CFAP97 CFDP1 CHCHD1 CHCHD2 CHCHD3 CHD3 CHFR CHLSN CHML CHMP1B CHMP2B CHMP5 CHMP6 CHN1 CHRAC1 CHST3 CIB2 CIDEC CIRBP CIRSR CISH CITED2 CKAP2L CLBA1 CLCC1 CLCF1 CLDN15 CLIC1 CLOCK CLP1 CLPTM1L CLTB CMC1 CMIP CMTM8 CNDP2 CNEP1R1 CNKSR3 CNN2 CNNM2 CNNM3 CNOT1 CNOT2 CNOT3 CNOT8 COA5 COG2 COG3 COG7 COIL COL13A1 COL18A1 COL4A1 COL4A2 COL5A1 COMMD1 COMMD2 COMMD8 COPE COPG1 COQ5 COQ8A COQ8B COQ9 COX11 COX14 COX5B CPNE2 CPPED1 CPSF2 CPSF4 CPT1A CPT2 CRIM1 CRK CRMP1 CRTAP CRY2 CRYAB CS CSNK1D CSNK1E CSRP1 CSTF3 CSTPP1 CTBP1 CTBP2 CTDNEP1 CTDSP1 CTDSPL CTH CTNNB1 CTSL CTTNBP2NL CTU1 CXCL1 CXCL3 CXorf38 CYB561A3 CYB5D2 CYB5R3 CYFIP1 CYP26B1 CYP4F3 CYP4V2 CYRIB DAB2 DALRD3 DAZAP1 DAZAP2 DBNDD1 DBT DCAF6 DCAF7 DCBLD2 DCDC2 DCP1A DCPH1 DCPS DCTN1 DCTPP1 DDA1 DDX27 DDX28 DDX60 DEDD DENND4C DERL1 DEXI DGKA DGKD DGKE DHFR DHRS7 DHX30 DHX32 DIPK1A DIPK1B DIS3 DLC1 DLGAP5 DLST DNAJA2 DNAJB4 DNAJC10 DNAJC11 DNAJC19 DNAJC3 DNAJC9 DNAL4 DNM1 DNM2 DNMT1 DNMT3B DNTTIP1 DOK3 DPH5 DPY19L1 DPY30 DPYSL2 DR1 DSG3 DUS2 DUS4L DUSP4 DUSP5 DUSP8 DVL1 DVL2 DYNC2LI1 DYNLRB1 E2F1 E2F5 ECHDC1 ECSIT ECT2 EEF2 EFNA5 EFNB1 EGFR EGLN1 EHMT2 EIF2AK4 EIF2B2 EIF4G2 ELK3 ELP3 EMC4 EML1 EML4 EMP2 ENDOD1 ENOPH1 ENTPD4 ENY2 EPB41L1 EPDR1 EPHB2 EPS8 ERCC5 ERF ERGIC1 ERLIN1 ERO1B ERRFI1 ESAM ESPL1 ESYT1 ETF1 ETS1 ETS2 ETV4 EXOSC3 EXT1 F2RL2 F3 FAAP24 FADS1 FADS2 FADS3 FAHD1 FAM131C FAM13A FAM162A FAM174A FAM220A FAM222B FAM53B FAM8A1 FANCD2 FANCF FAS FASTKD5 FBXL12 FBXL6 FBXO17 FBXO21 FBXO25 FBXO4 FBXO6 FBXW2 FDFT1 FDXR FECH FEM1B FERMT2 FGFBP1 FGFR1 FGFR4 FGL1 FIBP FIP1L1 FKBP9 FLII FLNA FMC1-LUC7L2 FMNL1 FMNL2 FMNL3 FNDC3B FNIP2 FOXJ2 FOXK2 FOXM1 FOXP1 FRMD6 FUT8 FXR1 FYCO1 G3BP2 GABARAPL1 GABARAPL2 GABRA5 GABRE GADD45A GADD45B GALNT10 GALNT11 GALNT18 GAPDH GATA3 GATA6 GATAD2A GATAD2B GATC GCA GCLC GCLM GCNT1 GDAP2 GDE1 GDF15 GDI1 GGACT GGCT GLA GLI1 GLI4 GLIPR1 GLP2R GM2A GNA12 GNAI1 GNAI2 GNAI3 GNAS GNB1 GNB2 GNL3L GNPDA1 GOLPH3 GOT1 GPD1L GPER1 GPN3 GPX2 GRIN2D GRINA GRK3 GRK5 GRTP1 GSDME GSE1 GSK3A GSK3B GSR GSTZ1 GTF2IRD1 GTPBP4 GTSE1 GUF1 GXYLT1 H1-0 H2AC17 H2AC25 H2AZ2 H3-3B HADHB HAS3 HDGF HDHD3 HEATR6 HEBP1 HEBP2 HECTD1 HECTD3 HEG1 HELLS HELZ HES6 HGSNAT HIC2 HINFP HINT1 HIP1 HIPK2 HIPK3 HMGA1 HMGB2 HMGCL HMGCR HMGN1 HMGN2 HMGXB3 HMX1 HNRNPA1L3 HNRNPU HNRNPUL1 HOOK1 HOXA1 HOXA10 HP1BP3 HPS3 HS1BP3 HS2ST1 HSP90B1 HSPA5 HSPB8 HTATIP2 HTATSF1 HTR1D HYOU1 ICMT IDS IER5 IFI27L2 IFI35 IFIH1 IFIT1 IFIT3 IFNAR2 IFNL2 IFT38 IFT43 IFT70A IFT74 IL10RB IL11 IL1R2 IL6R IL6ST ILK IMP3 IMPDH1 INAFM2 ING4 INHBB INPP5A INPP5J INPPL1 INSIG1 INTS9 IP6K2 IPO4 IQSEC1 IRAK1 IRAK1BP1 IREB2 IRF6 IRS1 IRS2 ISCA2 ISCU ISG15 ISOC1 IST1 ISYNA1 ITFG1 ITGA2 ITPK1 ITPR3 ITPRIPL2 JAG1 JOSD1 JPH3 JPT1 KANSL2 KARS1 KAT2A KAT6A KATNAL1 KBTBD7 KCNG1 KCNH2 KCNJ14 KCNMA1 KCTD10 KCTD13 KCTD14 KCTD18 KCTD20 KDM1B KDM4C KDM5C KHSRP KIAA0319 KIAA1549 KIF18B KIF1A KIF1C KIFBP KIRREL3 KLF7 KLHDC2 KLHDC3 KLHL12 KLHL18 KLHL20 KLHL36 KLHL7 KNOP1 KNSTRN KPNB1 KREMEN1 KREMEN2 KRR1 KRT8 KRTCAP2 KTN1 KXD1 L3HYPDH LACTB2 LAD1 LAG3 LAMC1 LAMP3 LAMTOR3 LARP1 LARP1B LARS1 LATS2 LBR LCAT LCLAT1 LCMT2 LCP1 LDHA LDLR LENG1 LEO1 LEPROT LEPROTL1 LETM1 LGALS8 LGMN LIMCH1 LIMD1 LIMK1 LIN28B LINGO1 LMAN1 LMAN2 LMBR1 LMO7 LMTK2 LNP1 LONRF1 LOXL2 LPCAT1 LRATD2 LRCH1 LRIG3 LRRC59 LRRC8A LRRC8B LRRFIP2 LSM2 LURAP1L LUZP1 LYRM1 LYRM9 LYSET MACROH2A2 MAD2L1BP MAF1 MALT1 MAML3 MANEAL MANF MANSC1 MAP1B MAP2 MAP2K1 MAP2K3 MAP3K11 MAP3K14 MAP3K2 MAP3K20 MAP3K4 MAP4K2 MAP7D1 MAPK1 MAPK6 MAPRE1 MARS2 MARVELD3 MASTL MBD2 MBNL1 MCL1 MDH2 MEAF6 MED1 MED11 MED15 MED17 MED19 MED20 MED29 MED30 MED4 METTL22 METTL5 METTL8 MEX3D MFAP1 MFAP3 MFNG MGAT5B MGLL MIA3 MIB1 MICAL2 MICB MIDN MIEN1 MIF MINDY3 MINPP1 MIPEP MITD1 MKI67 MKLN1 MKS1 MLEC MLF2 MLH1 MLLT11 MLYCD MMD MMGT1 MMUT MOB1A MOCS3 MOV10 MPG MPHOSPH10 MPHOSPH6 MPHOSPH9 MPLKIP MPP2 MPRIP MPST MR1 MRPL11 MRPL12 MRPL16 MRPL19 MRPL27 MRPL28 MRPL41 MRPL42 MRPL44 MRPL57 MRPL58 MRPL9 MRPS2 MRPS21 MRPS23 MRPS30 MRPS31 MRPS9 MSMO1 MSN MT1X MTARC2 MTCL2 MTDH MTERF2 MTFR1L MTHFD1L MTHFD2 MTLN MTMR10 MTOR MTPAP MTSS2 MTX2 MYBL2 MYCBP2 MYEOV MYH10 MYH9 MYLIP MYO10 MYO1D MYO1E MYO9A MYO9B MYPOP MYRF N4BP1 NAA15 NAA50 NAA60 NACAD NACC2 NAGK NAGLU NALF2 NAT10 NAV1 NAV2 NBAS NCAPH NCAPH2 NCBP2AS2 NCF2 NCKAP5L NCOR2 NDC1 NDRG1 NDRG3 NDST1 NDUFA2 NDUFA9 NDUFAB1 NDUFB10 NDUFB4 NDUFB5 NDUFS1 NECAP2 NEDD4 NEDD8 NEDD9 NEK3 NEK8 NELFCD NENF NEURL4 NF2 NFIA NFIB NFIX NFYB NICOL1 NIPA2 NIPSNAP3A NLE1 NLGN2 NLN NME1-NME2 NMI NMT2 NOA1 NOAZFP NOL7 NOLC1 NOP56 NOP58 NOTCH1 NPAS2 NPC1 NPHP1 NPHP3 NPTXR NR0B1 NR2F6 NR3C1 NR4A1 NR4A2 NR4A3 NSD3 NSMAF NSMCE1 NSMCE3 NSUN5 NT5C NTAN1 NTPCR NTRK3 NUAK2 NUB1 NUCKS1 NUDCD3 NUDT15 NUDT21 NUDT7 NUFIP1 NUP42 NUP58 NUPR1 NUSAP1 OASL ODF2L OGFOD3 OGFRL1 OGG1 OIP5 OLA1 ORMDL3 OSBP2 OSCP1 OSER1 OSGIN1 OSMR OTULIN OXCT1 OXLD1 P2RX4 P4HB PABPN1 PACS1 PACSIN2 PADI3 PAFAH1B2 PAK1 PALS1 PAM16 PAN2 PANX1 PANX2 PAQR4 PAQR5 PATL1 PBRM1 PC PCBD1 PCBP1 PCGF1 PCIF1 PCSK5 PCYOX1 PCYT1A PDE10A PDE1C PDE8A PDGFA PDGFC PDHX PDK4 PDLIM1 PDLIM5 PDPR PDSS1 PDZD8 PEAK1 PEBP1 PEG10 PELO PEX13 PFN1 PGP PHC2 PHF14 PHF19 PHF23 PHF3 PHF5A PHLDA1 PHLDB3 PHYH PIAS3 PIAS4 PIF1 PIGH PINK1 PIR PISD PITPNC1 PJA1 PKMYT1 PLA2G4A PLAAT3 PLAAT4 PLAC8 PLAU PLCB3 PLCH2 PLCL2 PLCXD1 PLEKHA3 PLEKHB2 PLEKHG2 PLEKHJ1 PLK1 PLK2 PLOD2 PLPBP PLXNA3 PNMA2 POGLUT3 POLD2 POLE POLR1C POLR1D POLR1G POLR2C POLR2H POLR2J POLR3GL POLR3H POM121 POM121C POMGNT2 POPDC1 POPDC3 PPARG PPCS PPFIBP2 PPIL2 PPM1D PPME1 PPP1R14C PPP1R21 PPP2R2C PPP2R2D PPP2R5D PPP2R5E PPP3CA PPP3CB PPP3CC PPP6C PPP6R3 PPT2 PRDM4 PREX1 PRKAR2A PRKCE PRKCZ PRKX PRMT9 PRORP PRPF8 PRPS1 PRPSAP2 PRR11 PRR13 PRR22 PSD3 PSKH1 PSMB8 PSMD10 PSMD14 PSMD7 PSTK PTBP3 PTDSS1 PTGER4 PTGR1 PTP4A2 PTPDC1 PTPN12 PTPN14 PTPN3 PTPRF PTPRG PURB PWWP2B PYCR2 QSER1 QTGAL RAB10 RAB11FIP2 RAB11FIP4 RAB15 RAB3B RAB3D RAB40C RAB8A RAB8B RABGAP1 RAD18 RAET1L RAF1 RALA RALB RAP1GAP RAP2A RAP2B RAPGEF1 RAPGEF2 RAPGEFL1 RARS2 RASGRF2 RASSF8 RAVER2 RBBP4 RBCK1 RBKS RBM14 RBM22 RBM24 RBM26 RBPMS RCAN1 RCHY1 RCOR1 RDM1 RDX RELB RELT RFWD3 RFXANK RGS19 RGS20 RHOD RHOQ RHPN2 RIF1 RIOK2 RIOK3 RMDN1 RMI2 RMND1 RNASEH1 RNASEL RND3 RNF103 RNF11 RNF113A RNF115 RNF128 RNF14 RNF141 RNF145 RNF149 RNF157 RNF185 RNF19B RNF20 RNF214 RNF216 RNF24 RNF34 RNF4 RNH1 ROCK2 ROR1 RP2 RP9 RPL12 RPL14 RPL18A RPL36AL RPL37A RPL41 RPL7A RPP21 RPS15 RPS19 RPS20 RPS29 RPS6KA1 RPS6KC1 RRAGA RRAGD RRM2 RRP1 RRP15 RSAD2 RSBN1L RSL1D1 RTCB RTKN2 RUNX3 RXYLT1 S100A3 S1PR3 SACK1D SAMD1 SAMD11 SAMD4A SAMHD1 SAP18 SAP30BP SAR1B SARAF SAT1 SBK1 SCAMP1 SCAND1 SCAP SCARA3 SCARB1 SCD SCD5 SCML2 SCNM1 SCO1 SCYL3 SDCCAG8 SDE2 SDF2L1 SDHB SDIM1 SEC11A SELENOH SELENOI SELENOS SELENOW SEMA4B SEMA4C SEPTIN9 SERINC1 SERPINA1 SERTAD1 SERTAD2 SESN1 SESN2 SETD5 SETD9 SFR1 SFT2D1 SFXN3 SGMS2 SGSM2 SGTA SH2B3 SH3RF1 SHANK2 SIAE SIK3 SIPA1 SIRPA SIRT7 SKAP2 SKI SLC16A9 SLC19A1 SLC1A4 SLC1A5 SLC22A23 SLC25A14 SLC25A22 SLC25A26 SLC29A3 SLC2A3 SLC30A7 SLC31A1 SLC35B1 SLC35D2 SLC38A1 SLC38A12 SLC38A7 SLC39A10 SLC41A1 SLC45A1 SLC4A1AP SLC4A7 SLC7A11 SLC7A6 SLC9A1 SLCO3A1 SLFN11 SLFN5 SLMAP SMAD6 SMARCC1 SMARCC2 SMARCD1 SMCHD1 SMCO4 SMIM13 SMIM14 SMIM19 SMIM26 SMO SMPD1 SMS SMUG1 SNAP29 SNAPC1 SNAPC5 SNRNP200 SNRNP27 SNRPF SNTB2 SNX10 SNX14 SNX33 SNX7 SP110 SPAG16 SPAG7 SPARC SPATA13 SPATA7 SPEN SPIN4 SPP1 SPRY4 SPRYD4 SPSB3 SPTBN1 SPTBN2 SPTY2D1 SQSTM1 SRF SRP68 SRP72 SRPRA SS18L2 SSR1 SSR3 SSRP1 ST3GAL1 ST3GAL5 STAG2 STAMBP STAT5B STAU1 STC1 STK11 STK17A STK25 STK32B STK36 STMP1 STN1 STOM STON2 STRADB STX16 STX18 STX5 STXBP1 SUDS3 SUGT1 SUMO2 SUMO3 SUOX SUPT7L SURF4 SUV39H1 SVBP SYBU SYDE1 SYF2 SYNM TACSTD2 TAF10 TAF11 TAF4B TAF6L TAMM41 TAOK1 TARS2 TASP1 TATDN3 TBC1D14 TBCA TBCC TBCE TBKBP1 TBL1XR1 TBL2 TCAF1 TCEAL9 TCF3 TCF7 TCF7L1 TCHP TCP11L1 TDP2 TEAD2 TECPR2 TENM3 TENT4A TERF2 TERF2IP TFAM TFAP2A TFAP4 TFB1M TFCP2 TFDP1 TFDP2 TFPI TGFB1 TGFBR2 TGM2 TGS1 THEM4 TIGAR TIMCC TIMM8A TIMP2 TIPE1 TJP2 TK1 TLE3 TM2D1 TM4SF18 TMBIM1 TMBIM6 TMC7 TMCC1 TMEM101 TMEM102 TMEM106B TMEM128 TMEM140 TMEM14A TMEM17 TMEM170B TMEM209 TMEM234 TMEM250 TMEM254 TMEM37 TMEM39A TMEM39B TMEM65 TMEM70 TMEM81 TMEM9 TMEM91 TMOD3 TMPO TMTC3 TNFAIP2 TNFAIP8 TNFRSF21 TNFSF9 TNK2 TNRC6B TNS2 TOB1 TOMM34 TOP1 TOP2A TOP6BL TOR1A TOR1B TOR3A TOR4A TP53 TP53BP1 TP53I3 TPGS1 TPI1 TPM1 TPM3 TPRA1 TRAF3IP2 TRAK1 TRAM2 TREX1 TRIAP1 TRIM14 TRIM16 TRIM35 TRIM41 TRIM5 TRIM67 TRIP13 TRIR TROAP TRUB2 TSC2 TSG101 TSN TSNAX TSPAN13 TSPAN14 TSPAN17 TSPYL2 TSR1 TTC12 TTC3 TTC32 TTC5 TTC8 TTI1 TTI2 TTLL12 TTLL4 TTLL6 TUBA1B TUBB TUBB2B TUBB4B TUBG1 TUBGCP5 TUSC2 TXNDC12 TXNL4A TXNRD1 TYRO3 U2AF2 UBAP1 UBAP2 UBASH3B UBE2D1 UBE2L6 UBE2Q2 UBE4A UBOX5 UBQLN2 UBR3 UBXN2A UBXN6 UBXN7 UCKL1 UHMK1 ULBP2 UMPS UNC13A UPF2 UQCC2 UQCC3 USB1 USP1 USP13 USP24 USP3 USP35 USP39 UTP4 UTP6 VAMP3 VANGL1 VCL VDAC2 VEGFB VEZF1 VGF VGLL4 VMA12 VMA21 VOPP1 VPS25 VPS26A VPS26B VPS33B VPS4B WAC WASF2 WASL WDR37 WDR43 WDR54 WDR59 WDR73 WDR82 WDTC1 WIZ WNK1 WNT7B WRNIP1 WSB1 WSCD1 WT1 XPC XRCC2 YEATS4 ZBED3 ZBED4 ZBTB20 ZC3H12A ZC3HC1 ZCCHC17 ZCCHC24 ZDHHC18 ZDHHC22 ZEB2 ZFAND6 ZFHX3 ZFP36L1 ZFP62 ZFP64 ZKSCAN1 ZMIZ1 ZMIZ2 ZMYM4 ZNF106 ZNF146 ZNF180 ZNF185 ZNF189 ZNF226 ZNF25 ZNF268 ZNF280D ZNF281 ZNF30 ZNF37A ZNF41 ZNF431 ZNF467 ZNF468 ZNF562 ZNF569 ZNF593 ZNF594 ZNF605 ZNF609 ZNF622 ZNF655 ZNF706 ZNF721 ZNF746 ZNF766 ZNFX1 ZNHIT3 ZNRD2 ZSCAN16 ZSCAN18 ZWILCH ZYG11B

Column: JCB_201908078_TableS2.xlsx-siALAL-1_TNF-Unnamed_0
Genes (1654): AAR2 AASDHPPT ABCC2 ABCC5 ABCD3 ABCF2 ABCG2 ABHD2 ABL1 ABLIM3 ABR ABT1 ACO2 ACSL4 ACSS1 ACTA2 ACTG1 ACTN1 ACTR1A ACVR1B ADAM10 ADAMTS10 ADAMTS9 ADGRA3 ADIPOR2 ADM5 ADNP2 ADRA2C AFAP1 AGGF1 AGO2 AGPAT1 AGPAT5 AGR2 AHDC1 AHNAK AHNAK2 AHSA1 AIDA AIF1L AK3 AKAP1 AKR1B10 AKR1C3 AKT1 AKT2 AKT3 ALAD ALDH2 ALDH3A1 ALDH3A2 ALDOA ALKBH5 ALX1 AMH AMMECR1 AMOTL2 ANAPC15 ANAPC16 ANG ANKEF1 ANKFY1 ANKH ANKRA2 ANKRD16 ANKRD18A ANKS1A ANP32A ANXA11 ANXA4 ANXA6 ANXA7 AP1AR AP1B1 AP2A1 AP2M1 AP3S1 AP3S2 APBA2 API5 APLN APLP1 APLP2 APPL2 AQP11 AR AREL1 ARFGEF1 ARFGEF3 ARHGAP12 ARHGAP23 ARHGAP42 ARHGDIA ARHGEF10 ARHGEF26 ARHGEF40 ARID1B ARID3A ARL16 ARL3 ARL4C ARL6IP5 ARMC9 ARPC1A ARPC1B ARPC2 ARTN ARVCF ASB1 ASCC2 ASF1A ASH2L ASPH ASPNAT ATAD5 ATF3 ATG14 ATG3 ATG9A ATOSA ATOSB ATP23 ATP2A2 ATP2B1 ATP2B4 ATP2C1 ATP5F1C ATP5PB ATP6V1D ATP6V1E1 ATP6V1G1 ATP6V1H ATXN7L3 ATXN7L3B AUP1 AVPI1 B4GALT7 BAAT BAK1 BAMBI BANP BAX BAZ1B BAZ2B BBC3 BBS2 BBS4 BBS5 BCAR3 BCAS4 BCAT2 BCKDK BCL10 BCL2L11 BCL2L13 BCL7C BFAR BHLHA15 BID BIN1 BIRC5 BKGD BLM BLOC1S2 BLOC1S4 BMERB1 BMP8B BMPER BMPR2 BOLA3 BPGM BPNT2 BRD3 BRIX1 BRMS1L BTG1 BTG2 BTG3 BTN3A2 C12orf76 C14orf119 C17orf75 C1D C1orf174 C1orf52 C2orf72 C3orf38 C4orf46 C5orf15 C6orf120 CAAP1 CACNB1 CACNB3 CAMK1D CAMK2D CAMK2N2 CAMKK2 CANX CAP2 CAPN15 CAPN2 CARM1 CARS1 CASP6 CASP7 CASP8 CAT CBLB CBR3 CBR4 CBX5 CBY1 CC2D2A CCDC34 CCDC50 CCDC59 CCDC85C CCDC90B CCL2 CCNC CCNDBP1 CCNE1 CCNF CCNG1 CCNQ CCNY CCT3 CCT7 CD276 CD59 CDC123 CDC37L1 CDC73 CDCA2 CDCP1 CDH24 CDH4 CDK16 CDK19 CDK20 CDKN1A CDR2L CDS2 CEACAM1 CEBPD CENPA CENPB CENPU CEP120 CEP170B CERS1 CERS6 CFAP36 CFB CHCHD2 CHCHD3 CHD3 CHEK1 CHKA CHMP1B CHMP2B CHMP5 CHRNB4 CHST13 CIAO2A CIB2 CIDEB CIDEC CIRSR CIT CITED2 CITED4 CKAP2L CLCC1 CLCF1 CLCN5 CLIC1 CLIP2 CLN6 CLNS1A CLPTM1L CLTB CMC2 CMIP CMTM3 CMTM8 CMTR2 CNN2 CNNM2 CNNM3 CNOT1 CNOT2 CNOT3 CNOT8 CNRIP1 CNTNAP2 COASY COG2 COG7 COL13A1 COL4A2 COL5A1 COL5A3 COMMD2 COPS5 COPS7A COPS7B COQ8A COQ8B COQ9 COX11 COX15 CPOX CPPED1 CPSF4 CPT1A CPT2 CRAMP1 CREB3L3 CREBL2 CRELD2 CRIM1 CRIPT CRMP1 CRNKL1 CRY2 CRYAB CSTF2 CTBP2 CTDNEP1 CTDSP1 CTDSPL CTSL CUEDC1 CUTC CXCL1 CXCL3 CYB561A3 CYB561D1 CYB5B CYB5R3 CYFIP1 CYP4F3 CYP4V2 CYRIB CYTH1 DAB2 DAZAP1 DAZAP2 DBN1 DBNDD1 DBR1 DCAF6 DCAF7 DCDC2 DCK DCP1A DCPS DCTN1 DCTPP1 DCUN1D5 DDA1 DDX39A DDX3X DDX59 DDX60 DDX60L DEDD DEPDC1B DERL1 DESI1 DEXI DGKD DHCR7 DHRS9 DHX15 DHX32 DHX40 DHX57 DIPK1A DIPK1B DISP1 DLC1 DLST DNAH14 DNAH5 DNAJA2 DNAJB1 DNAJB4 DNAJC10 DNAJC11 DNAJC12 DNAJC9 DNAL4 DNM1 DNM2 DNMT1 DNMT3B DOC2A DOK4 DPY19L1 DPYSL2 DPYSL3 DR1 DRAP1 DROSHA DSG3 DTX4 DUS2 DUS4L DUSP3 DUSP4 DUSP5 DUSP8 DVL1 DYNC1I1 DYNC2LI1 DYNLRB1 DZIP3 E2F1 EAPP EBF4 EBI3 ECSIT ECT2 EEF2 EFHC1 EFNB1 EGLN1 EHBP1 EHBP1L1 EHMT2 EIF2AK4 EIF4A2 ELAC1 ELF3 ELF4 ELP3 EMC4 EML1 EML4 ENDOD1 ENO2 ENTPD4 EPB41 EPB41L1 EPDR1 EPG5 EPHB2 EPS8 ERCC5 ERF ERGIC1 ERLIN1 ERLIN2 ERMAP ERO1B ESAM ESPL1 ESYT1 ETNK1 ETS2 ETV4 EXOC1 EXOC3 EXOSC3 EXT1 F2RL2 F3 F8 FAAP24 FADS1 FADS2 FADS3 FAHD1 FAIM FAM107B FAM117A FAM124A FAM13A FAM174A FAM20C FAM219B FAM222B FAM43A FAM50A FANCF FARSA FAS FASN FBXL18 FBXL4 FBXO17 FBXO21 FBXO25 FBXW2 FDFT1 FDXR FERMT2 FGD4 FGF18 FGFR1 FGFR3 FGFR4 FGFRL1 FHOD1 FIBP FKBP1C FKBP7 FKBP9 FLII FLNA FLOT2 FMC1-LUC7L2 FMNL1 FNDC10 FNDC4 FNIP2 FOXK2 FOXM1 FOXP1 FRG1 FRK FTL FUS FUT8 FXR1 G3BP2 GABARAPL1 GABARAPL2 GABRA5 GABRE GADD45A GALNT10 GALNT18 GALNT2 GAPDH GATA3 GBA1 GBP2 GBP3 GCA GCC2 GCKR GCLC GCLM GCNT1 GDE1 GDF11 GDF15 GDI1 GET1 GFOD1 GGCT GIT1 GLI1 GLIPR1 GLP2R GLS GM2A GMFB GNA12 GNAI1 GNAI2 GNAI3 GNAS GNB1 GNB2 GNPDA1 GOLGA1 GOT1 GPAA1 GPAM GPD1L GPI GPN3 GPR137 GPR39 GPRIN1 GPS1 GPX2 GRIN2D GRINA GRK3 GRK6 GRTP1 GSAP GSDME GSK3A GSR GSTZ1 GTF2E1 GTF2IRD1 GTF3C4 GTSE1 GXYLT1 H1-2 H2BC5 H3-3B HACE1 HAS3 HBEGF HCFC1 HCN2 HEATR5A HEBP1 HEBP2 HEG1 HES6 HES7 HGSNAT HIP1 HIPK2 HIPK3 HM13 HMGB2 HMOX1 HOMER1 HOOK1 HOXA1 HOXA10 HP1BP3 HPS6 HS2ST1 HS6ST2 HSBP1 HSF1 HSPA12A HSPA4 HSPA4L HSPA5 HTATIP2 HTR1D HTRA1 HYOU1 ICMT ICOSLG ID4 IDH1 IDS IER5 IFI16 IFIH1 IFIT1 IFIT3 IFNAR2 IFNGR1 IFNL1 IFNL2 IFRD2 IFT38 IFT43 IFT74 IFT81 IGSF3 IGSF9 IL10RB IL11 IL1B ILK IMMP2L IMPDH1 INAFM2 INF2 ING4 INHBB INO80E INPP1 INPP5A INPP5K INPPL1 IP6K2 IPO4 IQCK IQSEC1 IRAK1 IRAK1BP1 IREB2 IRF2BPL IRS1 IRS2 IRX3 ISCA2 ISG15 IST1 ITFG2 ITGA2 ITGA3 ITPK1 ITPR3 ITPRIPL2 IWS1 JMJD4 JOSD1 JPH3 JPT1 KARS1 KAT2A KATNAL1 KBTBD4 KBTBD6 KCNF1 KCNG1 KCNH2 KCNK1 KCNMA1 KCNN4 KCTD13 KCTD18 KCTD20 KCTD9 KDM1B KIAA1549 KIAA1549L KIF18B KIF1C KIF3A KIF3C KIFBP KIRREL3 KLF10 KLF4 KLHDC2 KLHL12 KLHL20 KLHL4 KNOP1 KNSTRN KPNB1 KPTN KREMEN1 KRT15 KRT5 KRT81 LACC1 LACTB2 LAD1 LANCL1 LARP1 LASP1 LBR LCMT1 LDHA LDLR LEO1 LEPROT LETM1 LGR4 LIG1 LIMCH1 LIMD1 LIMK1 LINGO1 LIPT2 LITAF LIX1L LMAN1 LMAN2 LMBR1 LMLN LMO7 LMTK2 LNP1 LNX2 LOXL2 LPCAT1 LRBA LRCH1 LRIG3 LRRC3 LRRC59 LRRC8A LRRC8B LRWD1 LSG1 LSM2 LUZP1 LYPD3 LYRM1 LYRM9 LYSET LZTFL1 M6PR MACIR MACROH2A2 MAD2L1BP MAF1 MAFK MAML3 MANEAL MANF MANSC1 MAP1B MAP2 MAP2K1 MAP3K11 MAP3K4 MAP4K2 MAP4K5 MAP7 MAP7D1 MAPK1IP1L MAPK3 MAPK6 MARCHF9 MARS2 MARVELD3 MASTL MAT2B MATCAP2 MAX MBD2 MBNL1 MBOAT1 MCM5 MCUR1 MDH2 MDK MED1 MED11 MED18 MED20 MED30 MED4 MESD METTL27 METTL5 METTL8 MEX3D MFAP3 MICAL2 MICB MIDN MINDY3 MINPP1 MIPEP MISP MKI67 MKLN1 MKS1 MLEC MLF2 MLH1 MLLT11 MLYCD MMD MMGT1 MMP7 MMUT MNAT1 MOB1A MOK MOV10 MPHOSPH6 MPHOSPH9 MPRIP MPST MR1 MROH6 MROH8 MRPL11 MRPL12 MRPL15 MRPL16 MRPL17 MRPL19 MRPL27 MRPL44 MRPL9 MRPS10 MRPS2 MRPS30 MRPS31 MRPS35 MRPS9 MRRF MSMO1 MSN MTA1 MTA2 MTCL2 MTFR1L MTG2 MTHFD1L MTM1 MTMR9 MTOR MTPAP MTR MTSS1 MTSS2 MTX2 MUS81 MYBL2 MYCBP2 MYEOV MYH10 MYLIP MYO1B MYO1D MYO1E MYO9B MYPOP MYRF N4BP1 NAA50 NAA60 NAB2 NAGLU NALF2 NANS NAV1 NAV2 NBAS NBEAL1 NBL1 NCAPH NCF2 NCOA7 NCOR2 NDRG3 NDST1 NDUFA9 NDUFB10 NEDD8 NEDD9 NEK3 NENF NF2 NFE2L2 NFIA NFIB NFIX NFKB2 NFYB NGFR NIPA2 NIPAL3 NIPSNAP2 NIPSNAP3A NKAP NKRF NLE1 NLN NMI NMRK1 NMT2 NOA1 NOAZFP NOM1 NOP58 NPAS2 NPC1 NPHP1 NPIPA1 NPLOC4 NPTXR NR0B1 NR2F6 NRDC NRG1 NSD2 NSMF NSRP1 NT5C2 NTAN1 NTPCR NTRK3 NUAK2 NUB1 NUCKS1 NUDT15 NUDT7 NUF2 NUP133 NUP58 NUSAP1 OAS3 OASL ODF2L OIP5 OLA1 OSBP2 OSER1 OSGIN2 OSMR OSTM1 OTUD6B OTULIN OXCT1 P2RX4 P4HB PACS1 PACSIN2 PADI3 PALMD PAN2 PANK2 PANX1 PANX2 PAQR4 PAQR5 PARP6 PBRM1 PC PCBD1 PCBP1 PCDH1 PCGF3 PCK2 PCNA PCSK5 PCYOX1 PCYT1A PDCD2 PDCD4 PDE10A PDE4A PDE8A PDGFA PDHX PDLIM1 PDLIM5 PDLIM7 PDPR PDSS1 PDXDC1 PEBP1 PELO PEX13 PEX16 PFKFB4 PFKP PGP PHAX PHF14 PHF19 PHF21B PHF23 PHF3 PHF5A PHKA1 PHLDA1 PHLDB2 PHYH PIAS4 PIF1 PIGH PIK3IP1 PIN1 PINK1 PISD PITPNC1 PITX1 PKMYT1 PLAAT3 PLAC8 PLAU PLCH2 PLCXD1 PLEKHA6 PLEKHB2 PLEKHH2 PLK1 PLK2 PLPBP PLS1 PLXNA3 PMF1 PMP22 PNMA1 PNMA2 PNPLA6 PNPO PNRC1 POC1A POLD2 POLI POLR1C POLR1G POLR2C POLR2J POLR3GL POLR3H POM121 POM121C POP4 POPDC1 POPDC3 PPARG PPCS PPDPF PPFIBP2 PPIE PPIL1 PPIL2 PPM1D PPME1 PPP1R14C PPP1R2 PPP1R21 PPP2R2C PPP2R2D PPP2R5D PPP3CA PPT2 PPWD1 PRDM4 PRELID1 PREX1 PRKAA1 PRKACA PRKAR2A PRKCZ PRKX PRORP PROSER1 PRPF8 PRPSAP2 PRR11 PRSS23 PRXL2B PSKH1 PSMB8 PSMC5 PSMD10 PSMD13 PSMD14 PSMD7 PSMF1 PSTK PTBP3 PTDSS1 PTER PTGER4 PTGR1 PTP4A2 PTPN18 PTPN3 PTPRK PTPRS PUM3 PURB PWWP2B PYCR2 PYGB QTGAL RAB10 RAB11FIP4 RAB15 RAB1B RAB29 RAB2A RAB34 RAB3B RAB5C RAB6B RAB8A RAB8B RAB9A RAD51C RAF1 RALGDS RANGRF RAP2A RAPH1 RARS2 RASA2 RASGRF2 RASSF6 RAVER2 RB1 RBBP4 RBCK1 RBKS RBM14 RBM19 RBM22 RBM24 RBM28 RBM3 RBM47 RCAN1 RCOR1 RDH10 RFWD3 RFXANK RGL2 RGS2 RGS20 RHOD RHOG RHOQ RHOU RHPN2 RIC8B RIN3 RINL RIOK3 RMI2 RNASEH1 RNASEH2B RNASEL RND3 RNF103 RNF11 RNF128 RNF14 RNF145 RNF157 RNF19B RNF20 RNF24 RNF4 RNF40 RNH1 ROR1 RP9 RPL12 RPL37A RPL8 RPN1 RPP38 RPS5 RPS6KA1 RPS6KB2 RPS6KC1 RPUSD1 RRAGD RRM2 RRN3 RSAD2 RSL1D1 RTCB RTF2 RTN2 RTN4R RUFY2 RUNX2 RUNX3 RXYLT1 S100A16 S100A3 S1PR3 SACK1D SAMD4A SAMHD1 SAPCD2 SAT1 SBK1 SCAF1 SCAMP1 SCAP SCARA3 SCARB1 SCD5 SCML2 SCO1 SCRN1 SCYL3 SDF2L1 SDHB SEC11C SELENOI SELENON SELENOP SELENOS SEMA3F SEMA4B SEPHS1 SEPTIN9 SERINC1 SERINC2 SERP1 SERPINB1 SERPINI1 SESN1 SESN2 SETD9 SF3B1 SFXN3 SGCD SGSM2 SGSM3 SGTA SH2B2 SH2B3 SH3D19 SHANK2 SHC1 SIK1 SIRPA SIRT1 SKAP2 SKI SKP2 SLC10A3 SLC22A23 SLC25A22 SLC25A51 SLC29A2 SLC29A3 SLC2A1 SLC2A3 SLC2A6 SLC30A6 SLC31A1 SLC31A2 SLC35B1 SLC35F5 SLC38A7 SLC39A4 SLC39A7 SLC41A1 SLC45A1 SLC48A1 SLC4A2 SLC4A7 SLC71A1 SLC7A11 SLC7A2 SLC7A6 SLC9A1 SLCO2B1 SLFN5 SLIT3 SMAGP SMAP2 SMARCC2 SMARCD1 SMC1A SMC5 SMCO4 SMIM13 SMIM14 SMIM29 SMIM7 SMO SMOX SMS SNAPC1 SNAPC5 SNRNP200 SNRNP27 SNTA1 SNX10 SNX16 SNX2 SNX4 SNX7 SP110 SP9 SPACA9 SPARC SPCS1 SPEF2 SPINDOC SPIRE2 SPP1 SPRYD4 SPRYD7 SPSB1 SPTBN2 SPTY2D1 SQSTM1 SRFBP1 SRGAP2C SRM SRP68 SRPRA SRPX2 SS18L2 SSR1 ST3GAL5 ST7 STAG2 STAMBP STARD10 STAT5B STAU1 STC1 STK11 STK25 STK32B STMP1 STOM STRADB STUB1 STX12 STX18 STX5 STXBP1 SUCO SUGT1 SUMO2 SUMO3 SUPT6H SURF4 SUSD5 SUV39H1 SVBP SWI5 SYBU SYDE1 SYF2 SYNM TACSTD2 TADA3 TAF10 TAF11 TALDO1 TAMM41 TAOK3 TARS2 TASP1 TATDN3 TBC1D14 TBC1D7 TBCK TBL2 TBXAS1 TCAF1 TCEAL1 TCEAL8 TCEAL9 TCF3 TCFL5 TCP11L1 TDP2 TEAD2 TENM3 TENT4A TERF2IP TESC TESMIN TEX30 TFAM TFAP2A TFB1M TFDP1 TFDP2 TFIP11 TGFB1 TGFBR2 TGM2 TGS1 THEM4 THUMPD3 TIGAR TIMP2 TIPE1 TK1 TLCD3A TLR3 TLR6 TMBIM1 TMC7 TMEM102 TMEM106B TMEM128 TMEM132A TMEM140 TMEM156 TMEM17 TMEM231 TMEM250 TMEM38B TMEM41B TMEM65 TMEM67 TMEM68 TMEM86B TMEM87B TMEM91 TMEM92 TMOD3 TMTC3 TNFAIP2 TNFRSF21 TNRC6B TNS2 TOB1 TOE1 TOM1L1 TOMM34 TOP2A TOR1A TOR4A TP53BP1 TP53I3 TPD52L1 TPI1 TPM1 TRABD TRAF1 TRAF3IP2 TRAM2 TRANK1 TRERF1 TRIAP1 TRIM13 TRIM14 TRIM16 TRIM23 TRIM41 TRIM67 TRIM7 TRIM8 TRIP10 TRIP11 TRIP13 TRIR TRMT10C TROAP TRPA1 TRUB2 TSC2 TSG101 TSLIG2 TSPAN13 TSPAN14 TSPAN17 TSPAN7 TSPYL2 TTC32 TTC8 TTF1 TTI1 TTI2 TTLL12 TTLL4 TUB TUBA1B TUBB2B TUBG1 TUBGCP5 TUSC2 TWF1 TXNDC12 TXNL4A TXNRD1 U2AF2 UBAP1 UBAP2 UBASH3B UBE2D1 UBE2F UBE2H UBE2L6 UBE2Q2 UBN1 UBR2 UBTF UBXN2A UBXN6 UCKL1 UGT1A6 ULBP2 UMPS UNC119 UNC13A UNKL USP13 USP24 USP25 USP3 USP39 USP43 UTP11 UTP25 UTP3 VAMP2 VCL VDAC2 VEGFA VEGFB VEZF1 VIRMA VMA12 VMA21 VOPP1 VPS25 VPS26A VPS26B VPS33A VPS37A VPS4B VRK2 VTA1 WARS1 WARS2 WBP1L WDR1 WDR17 WDR31 WDR62 WDR73 WDR76 WDR82 WDSUB1 WEE1 WIZ WNT7B WRAP73 WSCD1 WWP1 XPC YEATS4 YME1L1 ZBED2 ZBED3 ZBED4 ZBTB42 ZC3H12A ZCCHC24 ZDHHC14 ZEB2 ZFAND6 ZFP36L1 ZMAT3 ZMIZ2 ZMYND8 ZNF100 ZNF146 ZNF180 ZNF185 ZNF189 ZNF195 ZNF25 ZNF254 ZNF268 ZNF287 ZNF37A ZNF431 ZNF566 ZNF579 ZNF593 ZNF594 ZNF605 ZNF609 ZNF622 ZNF655 ZNF668 ZNF706 ZNF721 ZNF746 ZNF766 ZNFX1 ZNHIT3 ZSCAN16 ZUP1 ZW10 ZWILCH ZYG11B
